Paper: PMC13530097
Gene lists read by software from the paper's tables and supplementary files (Rummagene). Names were converted to human gene symbols, whatever the organism studied; row order is not kept.

Column: v1.xml-Table_1-PCa
Genes (7): CD70 LGALS3 ADGRE5 ADGRG1 CEACAM1 CD47 FN1
